Paper: PMC6613715
Gene lists read by software from the paper's tables and supplementary files (Rummagene). Names were converted to human gene symbols, whatever the organism studied; row order is not kept.

Column: fpc-29-132-s001.docx-0-Gene
Caption: SUPPLEMENTARY MATERIAL
Genes (10): BLK, FCGR2A, FCGR3A, HLA-DQB1, HLA-DRB1, IL6, MSH5, TLR5, TNFRSF1B, TNFSF13
